Gene lists read by software from the paper's tables and supplementary files (Rummagene). Names were converted to human gene symbols, whatever the organism studied; row order is not kept.

Genes (239): GCK, DNAJC3, HFM1, ERCC4, PPARG, EIF2S3, LZTR1, CEP57, MNX1, ZMPSTE24, AARS2, OCRL, PDX1, ADAMTS10, CYP17A1, APOE, GNAS, BMP15, LEP, CUL7, YIPF5, GHR, SHOX, NHLRC2, MTOR, SBF2, LMX1B, PLAG1, BBS12, FANCI, CRTAP, SH3PXD2B, OBSL1, VPS13B, SRCAP, FOXC1, LTBP2, IFITM5, SLC19A2, ONECUT1, FOXP3, ZNF808, HNF4A, OFD1, FOXE3, FANCD2, CEL, MCM8, ABCC8, HSD17B4, CYP27A1, ZFP57, PCSK9, FANCC, FOXL2, FANCG, GATA6, ALPL, CHEK2, PPP1R15B, ARL6, TRPV6, LDLR, CHD8, CREB3L1, ANKRD11, TAPT1, FANCE, SERPINF1, LRBA, FGFR3, BLM, CCDC8, PHIP, PLOD2, UNC45A, CDKN1C, NOTCH2, NSD1, HMGA2, FANCM, BBS9, GLIS3, TEK, NR5A1, FSHR, HNF1B, RFX6, PGM2L1, SEC24D, PALB2, PTPN11, EIF2B1, BBS2, GGPS1, ACAN, SERPINH1, IFIH1, SOS2, EIF2B5, SLX4, MC4R, MYOC, STAT5B, TRMT10A, IGF1R, INS, STAT3, DNMT3A, IER3IP1, P3H1, WFS1, FKBP10, FANCF, CLPP, NBAS, SUZ12, SLC2A2, HARS2, SYCE1, BSCL2, DYRK1B, SP7, UBE2T, ABCG5, GORAB, SETD2, ZBTB7A, PHF6, PTF1A, GALT, PDGFRB, LRP5, BRCA2, WNT1, FSHB, NOBOX, PLK4, BBS5, CEP19, BBS7, MSH4, PITX2, MKKS, TOP3A, ANAPC1, NTRK2, PTEN, NFIX, BRIP1, LIPA, PMM2, PPP1CB, B3GALT6, STAG3, PCBD1, C14orf39, RNPC3, INSR, NEUROG3, LDLRAP1, PPIB, DIS3L2, MCM9, LMNA, CREBBP, SOHLH1, BBS4, CPAMD8, SPRED2, INTS1, BMP1, ASXL2, CYP1B1, IGFALS, MKS1, SIM1, ZBTB20, COL1A2, SLC29A3, PIK3CA, TWNK, NPR2, CPE, APOB, SPARC, EED, PLIN1, CASR, B4GALT7, ADAMTS17, BRWD3, GATA4, POLG, AKT2, BBS10, NKX2-2, KIDINS220, LARS2, NBN, TRIM37, IGF2, FANCA, FANCL, LEPR, MSTO1, SDCCAG8, MTX2, COPB2, IGF1, KCNJ11, POMC, ALMS1, APPL1, TTC8, PCSK1, ABCG8, MYT1L, DCAF17, BBS1, NEUROD1, CYP19A1, IL2RA, PIK3R1, PLS3, EIF2AK3, TMEM38B, FANCB, CISD2, PAX6, KDELR2, EZH2, GPC3, FBN1, COL1A1, MESD, RNF125, NFIB, HNF1A
Column: media-1.xlsx-ST2_Canonical_GEL_genes_-_Cts-Unnamed_9

Genes (86): CYP27A1, CASR, PLIN1, PCSK9, BSCL2, SLC29A3, YIPF5, PPP1R15B, NBAS, TRMT10A, MNX1, UNC45A, PDX1, COL1A2, PCBD1, GATA4, ANGPTL3, APOB, GORAB, IFITM5, SP7, CEL, ALPL, PPARG, RFX6, LRP5, GATA6, SLC19A2, APPL1, SLC2A2, TRPV6, FKBP10, DYRK1B, GCK, IL2RA, SERPINF1, PLOD2, ZNF808, B3GALT6, LDLR, ZFP57, LIPA, CRTAP, ONECUT1, PTF1A, TMEM38B, DNAJC3, HNF1B, COPB2, LDLRAP1, TAPT1, LMNA, NKX2-2, EIF2B1, AKT2, ABCC8, INSR, PPIB, BMP1, HNF4A, NEUROD1, P3H1, NOTCH2, EIF2AK3, ABCG8, PLS3, MESD, SERPINH1, CREB3L1, WNT1, STAT3, B4GALT7, WFS1, DCAF17, SEC24D, SPARC, ZBTB20, HNF1A, APOE, LRBA, GLIS3, IER3IP1, ZMPSTE24, COL1A1, SLC30A8, ABCG5
Column: media-1.xlsx-ST4_Canonical_GEL_genes_-_Dich-Unnamed_11

Genes (94): CYP27A1, NKX2-2, KCNJ11, P3H1, SLC29A3, PTF1A, NOTCH2, ZMPSTE24, PCBD1, ONECUT1, TMEM38B, COPB2, LRBA, PPIB, CISD2, UNC45A, INS, SLC2A2, FKBP10, SP7, SERPINF1, TAPT1, PLOD2, CASR, LDLR, APOB, TRMT10A, EIF2S3, GATA6, COL1A2, IER3IP1, STAT3, BSCL2, CEL, HNF4A, SLC30A8, ZNF808, WFS1, GATA4, GLIS3, EIF2B1, KDELR2, LMNA, NBAS, ABCG5, EIF2AK3, PAX6, DYRK1B, BMP1, INSR, ZBTB20, DNAJC3, SEC24D, ALPL, ZFP57, CREB3L1, TRPV6, MESD, PPARG, IFITM5, AKT2, PPP1R15B, GORAB, YIPF5, APPL1, GCK, SPARC, SLC19A2, MNX1, PDX1, WNT1, B4GALT7, PCSK9, CRTAP, SERPINH1, FOXP3, LIPA, COL1A1, LDLRAP1, NEUROG3, ABCC8, DCAF17, PLIN1, NEUROD1, LRP5, ANGPTL3, HNF1B, ABCG8, HNF1A, RFX6, B3GALT6, APOE, PLS3, IL2RA
Column: media-1.xlsx-ST5_Canonical_GEL_genes_-_Dich-Unnamed_8

Genes (388): ZAN, DPYD, TAF1C, TNFRSF18, PLB1, YIPF2, MYOF, ABCC12, HMCN1, KIF16B, MYO1A, WASHC2A, ABCC2, ADAM18, ABCC10, NCAPD2, KIF27, NRXN3, PCK2, SEC23B, TSC2, DNAH7, FGFR4, AK9, SLC26A1, TTLL3, SERPINA3, MYO18B, ABCA7, DUOX2, MYH11, TRPV1, TTC3, RYR1, SBF1, TTN, PPP6R2, COL1A1, OBSCN, TIAM2, DNAH17, DYSF, MYRFL, SLC26A11, EP400, NRAP, MACF1, ATP13A4, TNS1, CTU2, IKBKE, COL7A1, ABCA2, TRPM5, POR, FBN1, RHBDF2, INSRR, PODN, PRAMEF14, ANKAR, FMO2, EML6, TG, LRP2, EVI5, NPL, DPF3, CSMD1, ATM, USP19, VPS45, FLNB, ARL6IP4, ITPR3, NRP2, IRF2BPL, ABCA4, KIF12, PKHD1L1, APOB, MRC2, SLC6A13, PNPLA7, ASMT, ABCA10, ADGRE2, PCDH15, MYO7A, TMPRSS9, TMEM191B, UBXN11, CDAN1, OSBPL9, TNS2, PPFIBP1, FRAS1, PCSK9, MEGF6, ARHGEF19, MAST4, ACACB, ITGA11, BOC, EIF2AK4, HTT, COX18, ZP3, CFTR, NUP188, WDR59, IQGAP1, MAPK12, MIS18BP1, MFGE8, CORIN, ABCB1, SLC11A1, MX1, KAT2A, FLNC, SPTBN4, PIEZO1, LGR5, SMYD2, WASHC2C, COL22A1, ABCA3, GALNS, KCNC4, SPAG17, AOX1, ELMO3, GSTM3, TGM6, CROT, SPATA31A6, BIN3, FHAD1, ANO7, ATP7B, DNAH8, PIK3C2B, HMCN2, INPPL1, MYOM3, PKD1L1, PAH, INSR, HIP1R, SRRD, NCOR2, EPB41L4A, SERPINA9, LAMA3, SCN5A, SDK2, TRPC1, NLRP6, CPNE7, WDSUB1, SLC12A3, STAT5A, IL17RA, CACNA1H, MYH13, BLTP1, DUOX1, OR5H15, LMO7, IGSF9B, COL6A1, MYO15A, SLC2A8, KIF17, UTRN, TPRG1L, EHBP1L1, LPXN, RECQL4, CACNA1S, MROH7, PKD1L3, MYH14, COL12A1, SLC4A1, EIF3D, ROS1, CNTN5, LAMA2, LAMA5, MYH7B, PLOD2, DIP2B, DNAH2, DNAH5, GUF1, PLEKHG4, CPT2, ANKRD36, PARVG, MUC16, SLC4A3, ESYT2, CACHD1, CDCP2, CDC42BPG, TMC3, ACTN3, MICAL1, ACADVL, SLC25A39, DNAH6, DST, CFAP46, DNAH12, SORBS1, BAZ2B, DEPDC5, COL27A1, ATP8B3, CDH23, POLE, DCBLD2, SGSM2, FANCM, DOCK10, UNKL, LRP6, NEMF, NBEAL2, FAT1, POLH, NAALADL1, GPATCH1, KCP, HAS1, LDLR, NOTCH3, HERC2, SLC26A4, NTRK1, CYP4F12, ACP2, ANPEP, RYR3, IL6ST, CACNA1I, SEC31B, CKM, NEB, PKD1, CTNNAL1, ATG4C, SLC7A8, FAN1, LTBP4, FLG, TPR, DNAH9, PTPN23, PTPN7, ANK2, SLC12A4, MYH6, PLOD1, FOXRED2, ABCA13, ARHGEF40, LACTBL1, DNAH14, MFSD12, ZNF100, CELSR3, UBR4, SCN10A, APRT, COL11A2, KLHL17, ANKRD42, SPINK5, UNC45B, MUC5B, G6PD, OPLAH, KTI12, AKT2, RNF213, RNF19A, ERCC2, PRC1, GAA, RFNG, DYNC2H1, HK3, ADCY4, SVOPL, ARRB2, POLG, ACSL6, PLA2R1, EXD3, ALG1, CFHR5, PCNX2, CTTNBP2, MAP3K15, MGAM, SCNN1D, CFAP54, RASAL2, DNAH10, CROCC, PLEC, ATP11B, ITPR2, FBN3, NEDD4L, ARHGEF16, ACAN, SUN1, ANK1, TMEM94, VPS13C, CERS3, PYGM, COL6A2, RYR2, DEF8, MTMR2, VPS13B, ANK3, VIPAS39, HSPG2, DNAH11, ZNF107, DMBT1, PLXDC1, SZT2, CPLANE1, CLPTM1, USP39, CHST5, KIF1A, CD36, ANKDD1A, GLI2, RTEL1, PAPLN, CHD5, MYO7B, IGSF10, MYPN, DOCK1, DNAH1, COL11A1, ITGB4, RXFP2, ANXA6, MAN2A2, COL6A3, ABCB5, INTS1, ACAP1, MYO1B, COL17A1, CACNA1G, PSME4, CEACAM3, XAB2, STAB2, LILRB4, CIMIP2A, KANK1, GHR, TIE1, ATG9B, RPE, GRID2IP, HEATR5A, ATAT1, FBN2, OTOG, AGFG1, POLN, PKN3, MUC4, LRP1
Column: media-1.xlsx-ST6_Exome-wide_scan_-_Cts-Unnamed_4; media-1.xlsx-ST6_Exome-wide_scan_-_Cts-Unnamed_5

Paper: PMC12772651
